Paper: PMC5114357
Gene lists read by software from the paper's tables and supplementary files (Rummagene). Names were converted to human gene symbols, whatever the organism studied; row order is not kept.

Column: JMNI-16-145.nxml--Unnamed_0
Caption: (Quiagen, Takara BIO Inc. Japan) according to the manufacturer’s protocol. Primers are shown in **Table 1**  Primer sequencesTRPVlP2X2P2X3ASIC1ASIC2ASIC3Rıınx2OsteiixOsteocalcinRANKLGAPDH
Genes (7): P2RX3 TNFSF11 ASIC3 P2RX2 GAPDH ASIC2 ASIC1
